Source: Rummagene, which extracts columns of genes from supplementary tables. Genes are given as human symbols even where the study used another organism, and not in the table's order.

Genes (21): CD14, CD274, CD34, CD38, CD4, CD68, CD8A, FOXP3, GZMB, HLA-A, ICOS, IDO1, IFNG, KRT14, MPO, NCAM1, PDPN, PECAM1, PTPRC, SMN1, VIM
Column: 41467_2024_Article_49037.nxml-Table_1-Antibody

Genes (24): CCL20, CCL28, COL7A1, CXCL14, CXCL17, CXCL3, CXCL8, FDCSP, IL18, IL1A, IL1B, IL36G, IL6, KRT19, LAMB4, LGR6, NPPC, ODAM, PAPPA, RHCG, RHOV, SFRP1, SOX6, TNFSF15
Column: 41467_2024_Article_49037.nxml-Table_2-Target

Genes (291): A2M, ACKR1, ACTA2, ADIRF, ADM, AEBP1, AHR, AIF1, ALOX5AP, ANKRD12, ANXA1, APOBEC3G, APOD, ARHGAP9, ARHGDIB, ARHGEF1, ARL6IP1, ARPC2, ARPC3, ASPM, ATP5MC3, AVIL, BANK1, BASP1, BATF, BIN2, BIRC3, BTG1, C12orf75, C1QA, C1QB, C1QC, C1S, CALCB, CALD1, CAPN3, CAPS, CARD9, CCER2, CCK, CCL14, CCL19, CCL21, CCL5, CCR6, CCR7, CD1A, CD207, CD3D, CD40LG, CD52, CD69, CD74, CD79A, CDH19, CDKN3, CFD, CHGA, CKLF, CLDN5, CLEC5A, CLU, CNFN, COL15A1, COL17A1, COL1A1, COL1A2, COL4A2, COL6A3, CORO1B, COXFA4L2, CPA3, CREM, CRIP2, CSTB, CTLA4, CTSB, CTSK, CTSZ, CXCL1, CXCL14, CXCL8, CXCR4, CYBA, DAG1, DCN, DCT, DDIT4, DST, DUSP23, EEF1B2, EFEMP1, EML4, ENO1, EZR, FABP4, FBLN1, FCER1A, FCGBP, FDCSP, FFAR4, FGFBP2, FLNA, FN1, FOXP3, GADD45B, GATA3, GMFG, GNG11, GNLY, GPR143, GPR171, GRN, GSTP1, GZMA, GZMB, GZMH, H2AX, H2AZ1, H2AZ2, HCST, HLA-DQA1, HLA-DRA, HLA-DRB1, HNRNPA2B1, HPGD, HPGDS, ICOS, IFI27, IFITM3, IGFBP7, IL1B, IL24, IL2RA, IL2RB, IL32, IRF7, ITM2C, JCHAIN, JUND, KLF6, KLRB1, KLRC1, KLRF1, KPNA2, KRT13, KRT14, KRT15, KRT19, KRT20, KRT5, KRT6C, KRT81, KRT86, KRTDAP, LBH, LBP, LGALS1, LILRA4, LSP1, LTC4S, LUM, LY6E, LYZ, MACROH2A1, MAP3K20, MARCKS, MATK, MEF2C, MFAP4, MGST3, MIA, MIF, MLANA, MMP9, MPZ, MS4A1, MS4A2, MT1H, MYH11, MYL9, MZB1, NAMPT, NCOR2, NHERF2, NKG7, NRXN1, ODAM, OSCAR, PALD1, PCP4, PCSK2, PDE4D, PDPN, PERP, PHLDA2, PKM, PLAC8, PLAUR, PLN, PLP1, PMEL, POU2F2, PPIA, PPP2R5C, PRC1, PRCP, PRDX1, PRDX5, PROX1, PTPN22, QPCT, RAD21, RALGPS2, RAMP2, RAMP3, RARRES2, RASA2, RASAL3, RERGL, RGCC, RGS5, RNF125, RORA, S100A1, S100A2, S100A7, S100A8, S100A9, S100B, SAA1, SARAF, SAT1, SBSN, SCGN, SEC61B, SEC61G, SECISBP2L, SELE, SELENOM, SELENOP, SEMA3B, SFN, SH3BGRL, SLC18A2, SLC25A5, SOD2, SPARC, SPINK2, SPOCK2, SPRR1B, SPRR2A, SPRR2D, SPRR2E, SPRR3, SPRY1, SRSF7, SSR4, STK17B, SUSD3, SYNRG, TAGLN, TBC1D4, TFF3, TIPE2, TM4SF1, TNFRSF13C, TNFRSF18, TPM1, TPSAB1, TPSB2, TRAT1, TRPM1, TSC22D3, TUBA1B, TXK, TXN, TYR, TYROBP, TYRP1, UBE2S, UQCRH, VAMP5, VMP1, VWA1, VWA5A, WTAP, XBP1, ZFP36L2, ZNF683, ZWINT
Column: 41467_2024_49037_MOESM4_ESM.xlsx-Tier_3_Marker_Genes-Gene

Genes (113): A2ML1, ADIRF, AQP3, ARL6IP1, ASS1, CD74, CDA, CERS3, CFH, CLEC2B, CNFN, COL17A1, COXFA4L3, CRCT1, CRIP1, CRNN, CSTA, CTSB, CTSD, CXCL1, CXCL14, DBI, DCN, DEK, DNASE1L3, DSC2, DSC3, DSG1, DSP, DST, DUSP1, FAM25A, FDCSP, FOS, GJB6, H2AZ1, HBA1, HBA2, HBB, HLA-DRA, HLA-DRB1, HMGN2, HOPX, IER2, IFITM3, IGFBP3, IGFBP5, ITGB4, JUN, JUNB, KRT1, KRT13, KRT15, KRT16, KRT19, KRT4, KRT6C, KRT76, KRT78, KTN1, LAMC2, LCN2, LGALS3, LRATD1, LY6D, MAL, METRNL, MMP12, MT-ND5, ODAM, ODAPH, PCLAF, PDLIM1, PDZK1IP1, PRDX5, PRSS27, PTTG1, RAN, RHCG, RNASEK, S100A8, S100A9, SAA1, SAA2, SBSN, SCD, SCPEP1, SERPINB13, SERPINB2, SLC3A2, SLC7A5, SLPI, SPINK7, SPINT2, SPRR1B, SPRR2A, SPRR2D, SPRR2F, SPRR3, STMN1, TACSTD2, TMEM45A, TMEM59, TNFRSF12A, TNFRSF21, TSC22D1, TUBA1B, TUBB, TXNDC17, TXNIP, TYMP, WNK1, ZFP36L2
Column: 41467_2024_49037_MOESM4_ESM.xlsx-Tier_4_All_KC_Marker_Genes-Gene

Genes (234): ACTG1, AIF1, APOE, ASGR1, ATP5MC3, BATF, C12orf75, C1QA, C1QB, C1QC, C1orf54, CARD9, CBR1, CCL22, CCL3, CCL4, CCL4L2, CCL5, CCND2, CCND3, CCR6, CD1A, CD2, CD207, CD247, CD37, CD3D, CD52, CD63, CD7, CD74, CD79A, CD9, CEACAM4, CEP170, CLEC10A, CLEC2B, CLEC9A, CLU, CNFN, COTL1, COXFA4L3, CPA3, CPNE3, CPVL, CREB5, CRNN, CST3, CST7, CSTA, CSTB, CTLA4, CTSB, CTSW, CXCL14, CXCL8, CXCR6, DAPP1, DCN, DERL3, DNASE1L3, DST, DUSP2, EBI3, ENG, ENO1, FABP5, FAM25A, FCER1A, FCGBP, FCGR1A, FCGR3A, FDCSP, FGFBP2, FKBP11, FLT3LG, FSCN1, GALK1, GAPDH, GBP2, GCLM, GJB2, GNLY, GPR137B, GPR183, GSTP1, GZMA, GZMB, GZMH, GZMK, H2AZ1, HACD4, HCST, HLA-DMA, HLA-DMB, HLA-DPA1, HLA-DPB1, HLA-DQA1, HLA-DQB1, HLA-DQB2, HLA-DRA, HLA-DRB1, HLA-DRB5, HMGB1, HPGD, HPGDS, HSPB1, ICOS, IFI30, IFITM2, IFITM3, IL1B, IL2RA, IL2RB, IL32, IL4I1, IL7R, IRF1, IRF7, ITM2C, JCHAIN, KLF2, KLRB1, KLRC1, KLRD1, KLRF1, KRT13, KRT14, KRT15, KRT19, KRT5, KRT6A, KRT81, KRT86, LAIR2, LAMP3, LGALS2, LTB, LTC4S, LY6D, LYZ, MAFF, MAL, MATK, MMP7, MMP9, MS4A1, MS4A2, MS4A6A, MT1X, MT2A, MZB1, NABP1, NAMPT, NAP1L1, NCOR2, NKG7, NPC2, NRG1, NUB1, NUP214, ODAM, ODAPH, OSGIN1, PAG1, PARM1, PCLAF, PDZK1IP1, PERP, PHTF2, PID1, PIP4K2A, PLAC8, PLD4, PRF1, PSAP, PTAFR, PTGDS, PTTG1, PYHIN1, RAP1B, RAPGEF6, RCBTB2, RHCG, RNASE1, RTN1, S100A14, S100A2, S100A8, S100A9, S100B, SAA1, SAA2, SAT1, SBSN, SH2D2A, SH3KBP1, SKAP1, SLAMF1, SLPI, SNX3, SOD2, SOX4, SPINK2, SPINK7, SPON2, SPRR2A, SPRR3, SPTSSB, SSR4, STMN1, SUSD3, TACSTD2, TBC1D4, TENT5C, TFEC, TMC6, TMEM45A, TNFRSF18, TNFRSF4, TNFRSF9, TPI1, TPSAB1, TPSB2, TSC22D3, TUBA1B, TUBB, TYROBP, XBP1, XCL1, XCL2, YWHAB, YWHAH, ZNF683
Column: 41467_2024_49037_MOESM4_ESM.xlsx-Tier_4_KRT19_Marker_Genes-Gene; 41467_2024_49037_MOESM4_ESM.xlsx-Tier_4_KC_Immune_Marker_Genes-Gene

Genes (594): ABCA1, ACE2, ACKR1, ACKR2, ACKR3, ACVR2A, ADCYAP1, ADGRG5, ADGRL1, ADIPOQ, ADM, ADM2, ADORA1, ADORA2A, ADORA2B, ADORA3, ADRB2, AGRN, AGRP, AGT, ANGPT2, ANXA1, APELA, APLNR, APOA1, APOB, APOE, APP, AR, ARTN, ASGR2, ASIP, AVP, AXL, BDNF, BMP10, BMP2, BMP7, BMP8B, BSG, BTC, BTLA, C3, C4A, C5, C5AR1, CADM1, CADM3, CALCA, CALCB, CCK, CCL1, CCL11, CCL16, CCL19, CCL2, CCL21, CCL22, CCL24, CCL25, CCL3, CCL3L1, CCL4, CCL4L2, CCL5, CCL7, CCL8, CCR1, CCR10, CCR2, CCR3, CCR4, CCR5, CCR6, CCR7, CCR8, CCRL2, CD160, CD1D, CD2, CD200, CD226, CD27, CD28, CD36, CD40, CD40LG, CD44, CD46, CD47, CD48, CD52, CD55, CD6, CD70, CD72, CD74, CD80, CD8A, CD96, CD99, CDH1, CDH2, CDH3, CDH5, CDH6, CDH7, CEACAM1, CEACAM5, CEACAM6, CEACAM8, CER1, CHRNA7, CLEC2B, CLU, CMKLR1, CMKLR2, CNR2, COL10A1, COL11A1, COL11A2, COL12A1, COL13A1, COL14A1, COL15A1, COL16A1, COL17A1, COL18A1, COL19A1, COL1A1, COL1A2, COL20A1, COL21A1, COL22A1, COL24A1, COL26A1, COL27A1, COL28A1, COL2A1, COL3A1, COL4A1, COL4A2, COL4A3, COL4A4, COL4A5, COL4A6, COL5A1, COL5A2, COL5A3, COL6A1, COL6A2, COL6A3, COL6A5, COL6A6, COL7A1, COL8A1, COL8A2, COL9A1, COL9A2, COL9A3, COPA, CORT, CRH, CRHR1, CRHR2, CRLF2, CRTAM, CSF1, CSF1R, CSF2, CSF3, CSPG4, CTLA4, CX3CR1, CXADR, CXCL1, CXCL10, CXCL11, CXCL12, CXCL13, CXCL14, CXCL17, CXCL2, CXCL3, CXCL5, CXCL8, CXCR1, CXCR2, CXCR3, CXCR6, DHH, DLK1, DLL1, DLL3, DLL4, DPP4, DRD1, DRD2, DRD4, DRD5, DSC1, DSC2, DSCAM, DSG1, DSG2, EDA, EDN2, EFNA1, EFNA2, EFNA3, EFNA4, EFNA5, EFNB2, EGF, EGFR, EPHA1, EPHA2, EPHA3, EPHA4, EPHB1, EPHB2, EPHB3, EPHB4, EPHB6, EPO, EPOR, ERBB2, ERBB3, ERBB4, EREG, ERVH48-1, ESAM, ESR1, ESR2, F10, F11R, F2, FAM3C, FAS, FBN1, FCER2, FCGR2A, FFAR2, FGF1, FGF10, FGF17, FGF18, FGF19, FGF2, FGF4, FGF5, FGF7, FGFR1, FGFR2, FGFR3, FLT1, FLT3, FLT4, FN1, FPR1, FPR2, FPR3, FRZB, FTH1, FTL, GAST, GDF11, GDF9, GDNF, GFRAL, GH1, GH2, GHRH, GHRHR, GHSR, GLRA2, GNRH1, GNRH2, GNRHR, GP1BA, GPR15, GPR15LG, GPR19, GPR25, GPR37, GPR37L1, GPR42, GPR75, GRIN2A, GRIN2B, GRIN2D, GRN, GRP, GUCY2C, HCRT, HGF, HLA-A, HLA-B, HLA-C, HLA-DPA1, HLA-DPB1, HLA-DQB2, HLA-DRB1, HLA-E, HLA-F, HLA-G, HTR1B, HTR1D, HTR1F, HTR2A, HTR2B, HTR2C, HTR3A, HTR3B, HTR3C, HTR3E, HTR4, HTR6, HTR7, IAPP, ICAM1, ICAM2, ICAM3, ICAM4, ICOSLG, IDE, IFNA5, IFNB1, IFNE, IFNG, IFNK, IFNL1, IFNW1, IGF1, IGF2, IGFBP3, IGFL1, IGFL2, IGFL3, IHH, IL13, IL16, IL1B, IL24, IL37, IL4, IL6, INHBC, INHBE, INS, INSL3, JAG1, JAM2, JAM3, KDR, KIR2DL3, KISS1, KIT, KLRB1, KLRF2, KLRG2, L1CAM, LAG3, LAIR1, LAMA3, LAMC1, LAMP1, LCN2, LEFTY1, LEFTY2, LEP, LEPR, LGALS3, LGALS9, LGR4, LGR5, LHCGR, LILRA4, LRP1, LRP5, LRP6, LRPAP1, LTA, LTBR, MADCAM1, MDK, MERTK, MET, MIF, MMP2, MST1, MSTN, MTNR1B, NAMPT, NCAM1, NCR3, NECTIN1, NECTIN2, NGF, NGFR, NMB, NMS, NMU, NOTCH1, NOTCH2, NOTCH3, NOTCH4, NPPA, NPPB, NPR1, NPR2, NPR3, NR1I2, NR3C1, NRG1, NRG2, NRG3, NRP1, NRP2, NRTN, NTF3, NTF4, NTN1, NTRK1, NTRK2, NTS, NTSR1, NXNL1, OMD, OPRL1, OXT, PDCD1, PDGFA, PDGFB, PDGFRA, PDGFRB, PECAM1, PENK, PF4, PGRMC2, PLA2G2A, PLAU, PLAUR, PLD2, PLG, PLXNB1, PLXNB2, PLXNC1, PMCH, PODXL, POMC, PPARG, PPBP, PPY, PRL, PROC, PROK1, PROKR1, PROS1, PSPN, PTGER1, PTGER2, PTGER3, PTGER4, PTGFR, PTGIR, PTH1R, PTH2R, PTHLH, PTN, PTPRC, PTPRS, PTPRU, PVR, PYY, QRFP, RAMP3, RBP4, RELN, RLN1, RLN2, RLN3, RNASET2, ROBO3, RORB, ROS1, RSPO1, RSPO2, RSPO3, RSPO4, RXFP4, S1PR2, SAA1, SCGB3A1, SCT, SELE, SELL, SELP, SEMA3E, SEMA4A, SEMA5A, SEMA7A, SFRP1, SFRP2, SFRP4, SFRP5, SHH, SIRPA, SLIT1, SLIT2, SORL1, SPN, SPP1, SSTR1, SSTR2, SSTR3, TAC1, TACR3, TAFA4, TBXA2R, TEK, TF, TFF1, TFRC, TGFB1, TGFB2, TGFB3, TGFBR3, THBS1, THPO, THRA, THRB, THY1, TIGIT, TIMP1, TNC, TNF, TNFRSF10A, TNFRSF10B, TNFRSF10C, TNFRSF11B, TNFRSF13B, TNFRSF13C, TNFRSF17, TNFRSF1A, TNFRSF1B, TNFRSF21, TNFRSF6B, TNFRSF8, TNFSF10, TNFSF11, TNFSF12, TNFSF13, TNFSF14, TNFSF15, TNFSF18, TNFSF4, TNFSF9, TREML2, TSLP, TTR, TULP1, TYRO3, TYROBP, UCN, UNC5B, UNC5C, UNC5D, VCAM1, VDR, VEGFA, VEGFD, VGF, VIP, VSTM1, VTN, VWF, WIF1, WNT1, WNT11, WNT16, WNT2, WNT2B, WNT3, WNT3A, WNT4, WNT5A, WNT5B, WNT7A, WNT7B, WNT9A, WNT9B, XCL1, XCR1
Column: 41467_2024_49037_MOESM5_ESM.xlsx-Health_CellPhoneDB-gene_a

Genes (606): ACKR1, ACKR3, ACKR4, ACVR2B, ADCYAP1R1, ADGRE5, ADGRG3, ADGRG5, ADGRV1, ADIPOQ, ADM, ADRA1A, ADRA1B, ADRA1D, ADRA2A, ADRA2B, ADRA2C, ADRB1, ADRB2, ADRB3, AGER, AGRN, AGTR1, AIMP1, ALB, ALCAM, ALK, AMH, ANGPT1, ANGPT4, ANTXR1, APLN, APLNR, APOA1, APOBR, APP, AR, AREG, ARF1, AVPR1A, AVPR1B, AVPR2, AXL, BAG6, BDNF, BMP10, BMP2, BMP4, BMP5, BMP6, BMP7, BMP8A, BMPR1A, BST2, BTC, C3AR1, C5AR1, C5AR2, CADM1, CADM3, CADM4, CALCR, CAMP, CCKBR, CCL11, CCL13, CCL14, CCL15, CCL17, CCL18, CCL19, CCL2, CCL20, CCL23, CCL26, CCL27, CCL28, CCL3, CCL3L1, CCL4, CCL4L2, CCL5, CCL7, CCL8, CCR1, CCR10, CCR2, CCR3, CCR4, CCR5, CCR7, CCR8, CCR9, CD177, CD1D, CD200R1, CD209, CD22, CD226, CD24, CD244, CD274, CD276, CD34, CD36, CD38, CD40LG, CD44, CD47, CD58, CD70, CD80, CD83, CD86, CD96, CDH2, CDH3, CDH5, CDH6, CDH7, CEACAM1, CEACAM5, CEACAM6, CEACAM8, CELSR2, CELSR3, CER1, CLCF1, CLEC2A, CLEC2D, CLEC4M, CNR1, CNR2, CNTF, CNTN1, COLEC12, COPA, CR2, CRHR1, CRHR2, CRIPTO, CSF1, CSF1R, CSF2, CSF3, CSF3R, CX3CL1, CXCL1, CXCL12, CXCL16, CXCL5, CXCL6, CXCL8, CXCL9, CXCR1, CXCR2, CXCR3, CXCR4, CXCR5, CYSLTR1, CYSLTR2, DAG1, DCC, DDR1, DKK1, DKK2, DLK1, DLL3, DLL4, DPP4, DSC1, DSC2, DSC3, DSG2, EDA2R, EDAR, EDNRA, EFNA3, EFNA4, EFNA5, EFNB1, EFNB2, EFNB3, EGF, EGFR, ENHO, ENTPD1, EPB41L1, EPGN, EPHA1, EPHA2, EPHA3, EPHA4, EPHA5, EPHA7, EPHB1, EPHB2, EPHB3, EPHB4, EPOR, ERBB3, ERBB4, ERFE, ESAM, ESR1, ESR2, F11R, F2, FAM3C, FAS, FASLG, FCRL4, FGF19, FGF20, FGF22, FGF23, FGF5, FGF9, FGFR1, FGFR2, FGFR3, FGFR4, FGFRL1, FGL1, FLT1, FLT3LG, FLT4, FPR1, FPR2, FPR3, FRZB, GAL, GAS6, GDF10, GDF11, GDF15, GDF3, GDF5, GDF6, GDF7, GDNF, GHR, GHRHR, GHRL, GHSR, GLG1, GNRHR, GPER1, GPI, GPR101, GPR143, GPR15LG, GPR17, GPR35, GPR55, GPRC5B, GPRC5D, GRIN2B, GRIN2C, GRN, GRPR, GUCA2A, GUCA2B, HAVCR2, HBEGF, HCRTR1, HCRTR2, HEBP1, HFE, HGF, HHIP, HLA-E, HRH1, HRH2, HRH4, IAPP, ICOS, IDE, IGF1, IGF1R, IGF2R, IGFLR1, IHH, IL10, IL11, IL13, IL13RA2, IL15, IL16, IL17C, IL17F, IL18, IL19, IL1A, IL1B, IL1RAPL1, IL1RN, IL2, IL20, IL21, IL22, IL24, IL25, IL26, IL3, IL33, IL34, IL36A, IL36B, IL36G, IL36RN, IL37, IL38, IL4, IL5, IL6, IL7, INHA, INHBC, INHBE, INSL3, INSL5, INSR, ITGAL, JAG1, JAG2, JAM3, KDR, KIR2DL1, KIR2DL3, KIR3DL1, KIR3DL2, KISS1R, KITLG, KLRC1, KLRC2, KLRF1, KLRG1, KLRK1, L1CAM, LCK, LDLR, LEAP2, LEPR, LGALS9, LGR4, LGR6, LIF, LILRB1, LILRB2, LILRB4, LRP1, LRP8, LSR, LTB, LTB4R, LTB4R2, LTBR, MARCO, MC1R, MC4R, MC5R, MCHR1, MCHR2, MERTK, MET, MICA, MICB, MIF, MPL, MRC1, MRC2, MRGPRX2, MS4A4A, MST1R, MSTN, MTNR1B, NAMPT, NCAM1, NCR3LG1, NDP, NECTIN1, NECTIN2, NECTIN3, NECTIN4, NELL2, NETO2, NGFR, NMBR, NMUR1, NMUR2, NODAL, NOTCH1, NOTCH2, NOTCH3, NOTCH4, NPPB, NPPC, NPR1, NPR2, NPR3, NPY1R, NPY2R, NPY5R, NR1H2, NR1H3, NR1H4, NR1I2, NR3C1, NR3C2, NRG1, NRG4, NSMF, NTF3, NTF4, NTN1, NTN4, NTRK1, NTRK2, NTRK3, NTS, OGN, OPRD1, OPRK1, OPRM1, OSM, OSTN, OXER1, OXTR, P2RY6, P4HB, PDCD1LG2, PDGFC, PDGFD, PDGFRA, PDGFRB, PGF, PGR, PILRA, PLAUR, PLXNB3, PLXND1, PNOC, PODXL2, PPARA, PPARD, PPARG, PPIA, PRL, PRLHR, PRLR, PROCR, PROK2, PROKR1, PSAP, PTGDR, PTGDR2, PTGER4, PTH1R, PTH2, PTH2R, PTN, PTPRK, PTPRR, PTPRS, PTPRZ1, QRFPR, RAET1E, RAET1G, RAET1L, RARRES2, RETN, RIPK1, RLN3, ROBO1, ROBO2, ROR1, ROR2, RORA, RORB, RORC, RPS19, RSPO1, RSPO2, RSPO3, RSPO4, RXFP1, SCARA5, SCTR, SELE, SELL, SELPLG, SEMA3A, SEMA3C, SEMA3F, SEMA4C, SEMA4D, SEMA4G, SEMA6A, SEMA6D, SEMA7A, SFRP1, SFRP2, SFRP4, SFRP5, SHH, SIGLEC1, SIGLEC10, SIGLEC15, SIRPA, SIRPG, SLAMF1, SLC1A5, SLC22A17, SLC7A1, SLURP1, SMO, SORL1, SORT1, SOSTDC1, SPN, SPX, SST, SSTR1, SSTR2, SSTR3, STRA6, SUSD2, TAC3, TACR1, TACR2, TAFA1, TAFA4, TAFA5, TEK, TF, TFF1, TFR2, TGFA, TGFB1, TGFBR3, THBD, THBS2, THRB, TIGIT, TLR8, TMEM219, TNF, TNFRSF10D, TNFRSF11A, TNFRSF12A, TNFRSF14, TNFRSF17, TNFRSF18, TNFRSF1A, TNFRSF1B, TNFRSF25, TNFRSF4, TNFRSF6B, TNFRSF9, TNFSF10, TNFSF11, TNFSF13, TNFSF13B, TNFSF8, TNFSF9, TYRO3, UCN, UCN2, UCN3, ULBP1, ULBP2, ULBP3, UNC5A, UNC5B, VDR, VEGFA, VEGFB, VEGFC, VIPR1, VIPR2, VLDLR, VSIR, VSTM1, VWF, WIF1, WNT1, WNT10A, WNT11, WNT16, WNT2, WNT2B, WNT3, WNT3A, WNT4, WNT5A, WNT5B, WNT6, WNT7A, WNT7B, WNT9A, WNT9B, XCL1, XCL2, XPR1, YARS1
Column: 41467_2024_49037_MOESM5_ESM.xlsx-Health_CellPhoneDB-gene_b

Genes (586): ABCA1, ACE2, ACKR1, ACKR2, ACKR3, ACVR2A, ADCYAP1, ADGRG5, ADGRL1, ADIPOQ, ADM, ADM2, ADORA1, ADORA2A, ADORA2B, ADORA3, ADRB2, AGRN, AGRP, AGT, ANGPT2, ANXA1, APELA, APLNR, APOA1, APOA2, APOB, APOE, APP, AR, ARTN, ASGR2, ASIP, ATP6AP2, AXL, BDNF, BMP10, BMP2, BMP7, BMP8B, BSG, BTC, BTLA, C3, C4A, C5, C5AR1, CADM1, CADM3, CALCA, CALCB, CCK, CCL1, CCL11, CCL16, CCL19, CCL2, CCL21, CCL22, CCL24, CCL25, CCL3, CCL3L1, CCL4, CCL4L2, CCL5, CCL7, CCL8, CCR1, CCR10, CCR2, CCR3, CCR4, CCR5, CCR6, CCR7, CCR8, CCRL2, CD160, CD1D, CD2, CD200, CD226, CD27, CD28, CD36, CD40, CD40LG, CD44, CD46, CD47, CD48, CD52, CD55, CD6, CD70, CD72, CD74, CD80, CD8A, CD96, CD99, CDH1, CDH2, CDH3, CDH5, CDH6, CDH7, CEACAM1, CEACAM5, CEACAM6, CEACAM8, CHRNA7, CLEC2B, CLU, CMKLR1, CMKLR2, CNR2, COL10A1, COL11A1, COL11A2, COL12A1, COL13A1, COL14A1, COL15A1, COL16A1, COL17A1, COL18A1, COL19A1, COL1A1, COL1A2, COL21A1, COL22A1, COL24A1, COL26A1, COL27A1, COL28A1, COL2A1, COL3A1, COL4A1, COL4A2, COL4A3, COL4A4, COL4A5, COL4A6, COL5A1, COL5A2, COL5A3, COL6A1, COL6A2, COL6A3, COL6A5, COL6A6, COL7A1, COL8A1, COL8A2, COL9A1, COL9A2, COL9A3, COPA, CORT, CRH, CRHR1, CRHR2, CRLF2, CRTAM, CSF1, CSF1R, CSF2, CSF3, CSPG4, CTLA4, CX3CR1, CXADR, CXCL1, CXCL10, CXCL11, CXCL12, CXCL13, CXCL14, CXCL17, CXCL2, CXCL3, CXCL5, CXCL8, CXCR1, CXCR2, CXCR3, CXCR6, DHH, DLK1, DLL1, DLL3, DLL4, DPP4, DRD1, DRD2, DRD4, DRD5, DSC1, DSC2, DSCAM, DSG1, DSG2, EDA, EDN2, EFNA1, EFNA2, EFNA3, EFNA4, EFNA5, EFNB2, EGF, EGFR, EPHA1, EPHA2, EPHA3, EPHA4, EPHA8, EPHB1, EPHB2, EPHB3, EPHB4, EPHB6, EPO, EPOR, ERBB2, ERBB3, ERBB4, EREG, ERVH48-1, ESAM, ESR1, ESR2, F10, F11R, F2, FAM3C, FAS, FBN1, FCER2, FCGR2A, FFAR2, FGF1, FGF10, FGF17, FGF18, FGF19, FGF2, FGF5, FGF7, FGFR1, FGFR2, FGFR3, FLT1, FLT3, FLT4, FN1, FPR1, FPR2, FPR3, FRZB, FTH1, FTL, GAST, GCG, GDF11, GDF9, GDNF, GH1, GHRH, GHRHR, GHSR, GLP2R, GLRA2, GNRH1, GNRH2, GNRHR, GP1BA, GPR15, GPR15LG, GPR19, GPR25, GPR37, GPR37L1, GPR42, GPR75, GRIN2A, GRIN2B, GRIN2D, GRN, GRP, GUCY2C, HCRT, HGF, HLA-A, HLA-B, HLA-C, HLA-DPA1, HLA-DPB1, HLA-DQB2, HLA-DRB1, HLA-E, HLA-F, HLA-G, HTR1B, HTR1D, HTR1F, HTR2A, HTR2B, HTR3A, HTR3B, HTR3E, HTR4, HTR6, HTR7, IAPP, ICAM1, ICAM2, ICAM3, ICAM4, ICOSLG, IDE, IFNA14, IFNB1, IFNE, IFNG, IFNK, IFNL1, IGF1, IGF2, IGFBP3, IGFL1, IGFL2, IGFL3, IHH, IL13, IL16, IL1B, IL24, IL4, IL6, INHBC, INHBE, INS, INSL3, JAG1, JAM2, JAM3, KDR, KIR2DL3, KISS1, KIT, KLRB1, KLRF2, KLRG2, KNG1, L1CAM, LAG3, LAIR1, LAMA3, LAMC1, LAMP1, LCN2, LEFTY1, LEFTY2, LEP, LEPR, LGALS3, LGALS9, LGR4, LGR5, LILRA4, LRP1, LRP5, LRP6, LRPAP1, LTA, LTBR, MADCAM1, MDK, MERTK, MET, MIF, MLNR, MMP2, MST1, MSTN, NAMPT, NCAM1, NCR3, NECTIN1, NECTIN2, NGF, NGFR, NMS, NMU, NOTCH1, NOTCH2, NOTCH3, NOTCH4, NPPA, NPPB, NPR1, NPR2, NPR3, NR1I2, NR3C1, NRG1, NRG2, NRG3, NRP1, NRP2, NRTN, NTF3, NTF4, NTN1, NTRK1, NTRK2, NTS, NTSR1, NXNL1, OMD, OPRL1, OXT, PDCD1, PDGFA, PDGFB, PDGFRA, PDGFRB, PECAM1, PENK, PF4, PGRMC2, PLA2G2A, PLAU, PLAUR, PLD2, PLG, PLXNB1, PLXNB2, PLXNC1, PMCH, PODXL, POMC, PPARG, PPBP, PRL, PRLHR, PROC, PROK1, PROKR1, PROS1, PTGER1, PTGER2, PTGER3, PTGER4, PTGFR, PTGIR, PTH1R, PTH2R, PTHLH, PTN, PTPRC, PTPRS, PTPRU, PVR, PYY, QRFP, RAMP3, RBP4, RELN, RLN1, RLN2, RLN3, RNASET2, ROBO3, RORB, RSPO1, RSPO2, RSPO3, RSPO4, RXFP4, S1PR2, SAA1, SCGB3A1, SCT, SELE, SELL, SELP, SEMA3E, SEMA4A, SEMA5A, SEMA7A, SFRP1, SFRP2, SFRP4, SFRP5, SHH, SIRPA, SLIT1, SLIT2, SORL1, SPN, SPP1, SSTR1, SSTR2, SSTR3, TAC1, TACR3, TAFA4, TBXA2R, TEK, TF, TFF1, TFRC, TGFB1, TGFB2, TGFB3, TGFBR3, THBS1, THPO, THRA, THRB, THY1, TIGIT, TIMP1, TNC, TNF, TNFRSF10A, TNFRSF10B, TNFRSF10C, TNFRSF11B, TNFRSF13B, TNFRSF13C, TNFRSF17, TNFRSF1A, TNFRSF1B, TNFRSF21, TNFRSF6B, TNFRSF8, TNFSF10, TNFSF11, TNFSF12, TNFSF13, TNFSF14, TNFSF15, TNFSF18, TNFSF4, TNFSF9, TREML2, TSLP, TTR, TULP1, TYRO3, TYROBP, UCN, UNC5B, UNC5C, UNC5D, VCAM1, VDR, VEGFA, VEGFD, VGF, VIP, VSTM1, VTN, VWF, WIF1, WNT1, WNT11, WNT16, WNT2, WNT2B, WNT3, WNT3A, WNT4, WNT5A, WNT5B, WNT7A, WNT7B, WNT9A, WNT9B, XCL1, XCR1
Column: 41467_2024_49037_MOESM5_ESM.xlsx-Perio_CellPhoneDB-gene_a

Genes (608): ACKR1, ACKR3, ACKR4, ACVR2B, ADCYAP1R1, ADGRE5, ADGRG3, ADGRG5, ADGRV1, ADIPOQ, ADM, ADRA1A, ADRA1B, ADRA1D, ADRA2A, ADRA2B, ADRA2C, ADRB1, ADRB2, ADRB3, AGER, AGRN, AGTR1, AIMP1, ALB, ALCAM, ALK, AMH, ANGPT1, ANGPT4, ANTXR1, APLN, APLNR, APOA1, APOBR, APP, AR, AREG, ARF1, AVPR1A, AXL, BAG6, BDKRB1, BDKRB2, BDNF, BMP10, BMP2, BMP4, BMP5, BMP6, BMP7, BMP8A, BMPR1A, BST2, BTC, C3AR1, C5AR1, C5AR2, CADM1, CADM3, CADM4, CALCR, CAMP, CCKBR, CCL11, CCL13, CCL14, CCL15, CCL17, CCL18, CCL19, CCL2, CCL20, CCL23, CCL26, CCL27, CCL28, CCL3, CCL3L1, CCL4, CCL4L2, CCL5, CCL7, CCL8, CCR1, CCR10, CCR2, CCR3, CCR4, CCR5, CCR7, CCR8, CCR9, CD177, CD1D, CD200R1, CD209, CD22, CD226, CD24, CD244, CD274, CD276, CD34, CD36, CD38, CD40LG, CD44, CD47, CD58, CD70, CD80, CD83, CD86, CD96, CDH2, CDH3, CDH5, CDH6, CDH7, CEACAM1, CEACAM5, CEACAM6, CEACAM8, CELSR2, CELSR3, CHRM2, CHRM3, CHRM5, CHRNA1, CHRNA7, CLCF1, CLEC2A, CLEC2D, CLEC4M, CNR1, CNR2, CNTF, CNTN1, COLEC12, COPA, CR2, CRHR1, CRHR2, CRIPTO, CSF1, CSF1R, CSF2, CSF3, CSF3R, CX3CL1, CXCL1, CXCL12, CXCL16, CXCL5, CXCL6, CXCL8, CXCL9, CXCR1, CXCR2, CXCR3, CXCR4, CXCR5, CYSLTR1, CYSLTR2, DAG1, DCC, DDR1, DKK1, DKK2, DLK1, DLL3, DLL4, DPP4, DSC1, DSC2, DSC3, DSG2, EDA2R, EDAR, EDNRA, EFNA3, EFNA4, EFNA5, EFNB1, EFNB2, EFNB3, EGF, EGFR, ENHO, ENTPD1, EPB41L1, EPGN, EPHA1, EPHA2, EPHA3, EPHA4, EPHA5, EPHA7, EPHA8, EPHB1, EPHB2, EPHB3, EPHB4, EPOR, ERBB3, ERBB4, ERFE, ESAM, ESR1, ESR2, F11R, F2, FAM3C, FAS, FASLG, FCRL4, FGF19, FGF20, FGF22, FGF23, FGF5, FGF9, FGFR1, FGFR2, FGFR3, FGFR4, FGFRL1, FGL1, FLT1, FLT3LG, FLT4, FPR1, FPR2, FPR3, FRZB, GAL, GAS6, GCG, GCGR, GDF10, GDF11, GDF3, GDF5, GDF6, GDF7, GDNF, GHR, GHRHR, GHRL, GHSR, GLG1, GLP1R, GNRHR, GPER1, GPI, GPR101, GPR143, GPR15LG, GPR17, GPR35, GPR55, GPRC5B, GPRC5D, GRIN2B, GRIN2C, GRN, GRPR, GUCA2A, HAVCR2, HBEGF, HCRTR1, HEBP1, HFE, HGF, HHIP, HLA-E, HRH1, HRH2, HRH4, IAPP, ICOS, IDE, IGF1, IGF1R, IGF2R, IGFLR1, IHH, IL10, IL11, IL13, IL13RA2, IL15, IL16, IL17C, IL17F, IL18, IL19, IL1A, IL1B, IL1RN, IL2, IL20, IL21, IL22, IL24, IL25, IL26, IL3, IL33, IL34, IL36A, IL36B, IL36G, IL36RN, IL38, IL4, IL5, IL6, IL7, INHA, INHBC, INHBE, INSL3, INSR, ITGAL, JAG1, JAG2, JAM3, KDR, KIR2DL1, KIR2DL3, KIR3DL1, KIR3DL2, KISS1R, KITLG, KLRC1, KLRC2, KLRF1, KLRG1, KLRK1, L1CAM, LCK, LDLR, LEAP2, LEPR, LGALS9, LGR4, LGR6, LIF, LILRB1, LILRB2, LILRB4, LRP1, LRP8, LSR, LTB, LTB4R, LTB4R2, LTBR, MARCO, MC1R, MC2R, MC4R, MC5R, MCHR1, MERTK, MET, MICA, MICB, MIF, MPL, MRC1, MRC2, MRGPRX2, MS4A4A, MST1R, MSTN, NAMPT, NCAM1, NCR3LG1, NDP, NECTIN1, NECTIN2, NECTIN3, NECTIN4, NELL2, NETO2, NGFR, NMUR1, NMUR2, NODAL, NOTCH1, NOTCH2, NOTCH3, NOTCH4, NPPB, NPPC, NPR1, NPR2, NPR3, NPY1R, NPY2R, NR1H2, NR1H3, NR1H4, NR1I2, NR3C1, NR3C2, NRG1, NRG4, NSMF, NTF3, NTF4, NTN1, NTN4, NTRK1, NTRK2, NTRK3, NTS, OGN, OPRD1, OPRK1, OPRM1, OSM, OSTN, OXER1, OXTR, P2RY6, P4HB, PDCD1LG2, PDGFC, PDGFD, PDGFRA, PDGFRB, PGF, PGR, PILRA, PLAUR, PLXNB3, PLXND1, PNOC, PODXL2, PPARA, PPARD, PPARG, PPIA, PRL, PRLH, PRLHR, PRLR, PROCR, PROK2, PROKR1, PSAP, PTGDR, PTGDR2, PTGER4, PTH1R, PTH2, PTH2R, PTN, PTPRK, PTPRR, PTPRS, PTPRZ1, QRFPR, RAET1E, RAET1G, RAET1L, RARRES2, REN, RETN, RIPK1, RLN3, ROBO1, ROBO2, ROR1, ROR2, RORA, RORB, RORC, RPS19, RSPO1, RSPO2, RSPO3, RSPO4, RXFP1, RXFP3, RXFP4, SCARA5, SCTR, SELE, SELL, SELPLG, SEMA3A, SEMA3C, SEMA3F, SEMA4C, SEMA4D, SEMA4G, SEMA6A, SEMA6D, SEMA7A, SFRP1, SFRP2, SFRP4, SFRP5, SHH, SIGLEC1, SIGLEC10, SIGLEC15, SIRPA, SIRPG, SLAMF1, SLC1A5, SLC22A17, SLC7A1, SLURP1, SMO, SORL1, SORT1, SOSTDC1, SPN, SST, SSTR1, SSTR2, SSTR3, STRA6, SUSD2, TAC3, TACR1, TACR2, TAFA1, TAFA4, TAFA5, TEK, TF, TFF1, TFR2, TGFA, TGFB1, TGFBR3, THBD, THBS2, THRB, TIGIT, TLR8, TMEM219, TNF, TNFRSF10D, TNFRSF11A, TNFRSF12A, TNFRSF14, TNFRSF17, TNFRSF18, TNFRSF1A, TNFRSF1B, TNFRSF25, TNFRSF4, TNFRSF6B, TNFRSF9, TNFSF10, TNFSF11, TNFSF13, TNFSF13B, TNFSF8, TNFSF9, TYRO3, UCN, UCN2, UCN3, ULBP1, ULBP2, ULBP3, UNC5A, UNC5B, VDR, VEGFA, VEGFB, VEGFC, VIPR1, VIPR2, VLDLR, VSIR, VSTM1, VWF, WIF1, WNT1, WNT10A, WNT11, WNT16, WNT2, WNT2B, WNT3, WNT3A, WNT4, WNT5A, WNT5B, WNT6, WNT7A, WNT7B, WNT9A, WNT9B, XCL1, XCL2, XPR1, YARS1
Column: 41467_2024_49037_MOESM5_ESM.xlsx-Perio_CellPhoneDB-gene_b

Genes (20): ANXA1, APP, CD99, CLEC2B, COL1A1, COL1A2, CSF3, F11R, GAS6, ICAM1, IL1A, IL1B, LAMA3, LAMB3, LAMC2, MDK, MIF, NECTIN1, PROS1, PTN
Column: 41467_2024_49037_MOESM5_ESM.xlsx-CellChat_Health_KC_innate-ligand

Genes (13): AXL, CD44, CD74, CD96, CD99, CSF3R, F11R, FPR1, IL1R2, KLRB1, NUCLEOLIN, PILRA, SPN
Column: 41467_2024_49037_MOESM5_ESM.xlsx-CellChat_Health_KC_innate-receptor

Genes (35): ANXA1, APP, C3, CD99, CDH1, CLEC2B, COL6A1, CSF3, CXCL13, EFNB1, EFNB2, F11R, GAS6, ICAM1, IL1A, IL1B, JAG1, JAG2, KITLG, LAMA3, LAMA5, LAMB1, LAMB2, LAMB3, LAMC1, LAMC2, MDK, MIF, NECTIN1, NECTIN2, PROS1, PTN, SEMA3C, THBS1, TNC
Column: 41467_2024_49037_MOESM5_ESM.xlsx-CellChat_Perio_KC_innate-ligand

Genes (27): AXL, C3AR1, CD226, CD36, CD44, CD47, CD74, CD96, CD99, CSF3R, CXCR3, EPHB1, F11R, FPR1, IL1R2, ITGAL, KIT, KLRB1, KLRG1, LRP1, NOTCH2, NOTCH4, NUCLEOLIN, PILRA, PLXND1, SDC4, SPN
Column: 41467_2024_49037_MOESM5_ESM.xlsx-CellChat_Perio_KC_innate-receptor

Genes (18): APP, CCL20, CD99, CLEC2B, COL1A1, COL1A2, CXCL16, ICAM1, IL1A, IL1B, LAMA3, LAMB3, LAMC2, MDK, MIF, NECTIN1, NECTIN2, PTN
Column: 41467_2024_49037_MOESM5_ESM.xlsx-CellChat_Health_KC_adaptive-ligand

Genes (11): CCR6, CD44, CD74, CD96, CD99, CXCR6, IL1R2, KLRB1, NUCLEOLIN, SPN, TIGIT
Column: 41467_2024_49037_MOESM5_ESM.xlsx-CellChat_Health_KC_adaptive-receptor

Genes (22): ALCAM, APP, CCL20, CD99, CLEC2B, COL6A1, F11R, ICAM1, LAMA3, LAMA5, LAMB1, LAMB2, LAMB3, LAMC1, LAMC2, MDK, MIF, NECTIN1, NECTIN2, PTN, THBS1, TNC
Column: 41467_2024_49037_MOESM5_ESM.xlsx-CellChat_Perio_KC_adaptive-ligand

Genes (13): CCR6, CD44, CD47, CD6, CD74, CD96, CD99, ITGAL, KLRB1, NUCLEOLIN, SDC1, SPN, TIGIT
Column: 41467_2024_49037_MOESM5_ESM.xlsx-CellChat_Perio_KC_adaptive-receptor

Genes (8): ALCAM, APP, CD99, CRYGC, F11R, MIF, PTN, THBS1
Column: 41467_2024_49037_MOESM5_ESM.xlsx-CellChat_Perio_KC_adaptive-pathway_name

Paper: PMC11178863
